Source: Rummagene, which extracts columns of genes from supplementary tables. Genes are given as human symbols even where the study used another organism, and not in the table's order.

Genes (5): EPCAM, MLH1, MSH2, MSH6, PMS2
Column: CNCR-126-4886-s001.docx-2-MMR_Gene
Caption: extended FHQ (eFHQ), which was developed to create a 3‐generation pedigree as previously described. **1**  Supplementary Material  Click here for additional data file

Paper: PMC7693219
